Source: Rummagene, which extracts columns of genes from supplementary tables. Genes are given as human symbols even where the study used another organism, and not in the table's order.

Genes (5): CTDSP2, FRZB, ASPN, MATN3, GDF5
Column: arm-2019-43-3-355.nxml--Reference_number
Caption: Methodological Quality of Observation Study (OS) using The Risk of Bias Assessment Tool for Non-randomized Studies (RoBANS) and Level of Evidence (LOE) using SIGN Methods1OS1OS2OS3OS4OS5OS6

Paper: PMC6637050
